Paper: PMC9742449
Gene lists read by software from the paper's tables and supplementary files (Rummagene). Names were converted to human gene symbols, whatever the organism studied; row order is not kept.

Column: DataSheet3.xlsx-Sheet1-Unnamed_1
Caption: Click here for additional data file
Genes (43): CTLA4 KIR3DL3 KIR3DL1 IL13 HLA-DRA STAT1 GZMB LAG3 IL10 HLA-DQB1 CD8A CD8B HLA-DPA1 CD3D CD163 CD19 MS4A4A CCL2 BCL6 KIR3DL2 IL17A CD2 STAT6 CD3E KIR2DL4 CD79A CCR8 IRF5 STAT5A HLA-DPB1 KIR2DL3 CD86 STAT4 KIR2DS4 STAT5B IL21 GATA3 STAT3 VSIG4 CCR7 FOXP3 KIR2DL1 CD68
